Paper: PMC11297229
Gene lists read by software from the paper's tables and supplementary files (Rummagene). Names were converted to human gene symbols, whatever the organism studied; row order is not kept.

Column: 41540_2024_405_MOESM1_ESM.pdf-52-Gene
Genes (9): AHRR, CDKN1C, CLEC10A, GPR15, KCNQ1, LRRN3, P2RY6, PID1, SEMA6B

Column: 41540_2024_405_MOESM1_ESM.pdf-53-6_Gene
Genes (16): ADARB2, AFAP1, AGAP1, CACNA1I, CD34, CHMP6, COL11A2, DNAJB6, DPYSL4, FBXO31, GRM2, IRS2, MGMT, OTUD7A, PPP2R2D, PTPRN2
